Source: Rummagene, which extracts columns of genes from supplementary tables. Genes are given as human symbols even where the study used another organism, and not in the table's order.

Genes (1351): A4GALT, ABCA1, ABCC3, ABCD2, ABCG1, ABHD3, ABI3, ABI3BP, ABLIM3, ACAP1, ACE, ACP2, ACRBP, ACSL5, ACSM5, ACVRL1, ADA2, ADAM19, ADAM28, ADAM8, ADAMDEC1, ADAMTS10, ADAMTSL1, ADAP2, ADCY4, ADCY7, ADGRE5, ADGRG5, ADORA3, ADPRH, AGAP1, AGAP2, AHCY, AIF1, AIF1L, AIM2, AIMP2, AKAP19, AKAP5, AKNA, ALOX5, ALOX5AP, AMIGO2, ANK1, ANK2, ANKRD13B, ANO9, ANPEP, ANTXR2, ANXA6, AOAH, AOC3, APBB1IP, APOBEC3D, APOBEC3F, APOBEC3G, APOBR, APOL1, APOL2, APOL3, APOL4, APOL6, AQP1, ARAP1, ARAP3, ARHGAP15, ARHGAP22, ARHGAP25, ARHGAP27, ARHGAP30, ARHGAP39, ARHGAP4, ARHGAP45, ARHGAP9, ARHGDIB, ARHGEF3, ARHGEF6, ARID3B, ARID5A, ARL4C, ARMC9, ARRB2, ARSG, ATF7IP2, ATG16L2, ATG7, ATP2A3, ATP8B4, AXL, B2M, B4GALT1, BACE2, BANK1, BATF, BATF2, BATF3, BBS5, BCL11B, BCL3, BICDL1, BIN2, BIRC2, BIRC3, BMPR1B, BNC2, BOP1, BPHL, BRSK1, BST2, BTBD3, BTG2, BTK, BTLA, BTN3A1, BTN3A2, BTN3A3, BYSL, BZW2, C11orf21, C16orf54, C1QA, C1QB, C1QC, C1R, C1S, C1orf162, C1orf54, C2, C3, C3AR1, C4B, C5AR1, C8orf48, CAD, CALCRL, CALHM6, CAMK1, CAMK1D, CAMK4, CARD11, CARD9, CARMIL2, CASKIN1, CASP10, CASP8, CASS4, CBFA2T3, CBLB, CBLN3, CBX2, CCDC141, CCDC170, CCDC28A, CCDC69, CCDC80, CCDC88B, CCDC88C, CCL13, CCL19, CCL2, CCL22, CCL4, CCL4L2, CCL5, CCL8, CCN1, CCNB1IP1, CCND2, CCR2, CCR4, CCR5, CCR7, CCR8, CCRL2, CCT2, CCT3, CCT5, CD14, CD163, CD163L1, CD180, CD19, CD1C, CD2, CD200R1, CD209, CD226, CD244, CD247, CD27, CD274, CD28, CD300A, CD300LB, CD300LF, CD33, CD37, CD38, CD3D, CD3E, CD3G, CD4, CD40, CD40LG, CD48, CD5, CD52, CD53, CD6, CD68, CD69, CD7, CD72, CD74, CD80, CD82, CD83, CD84, CD86, CD8A, CD8B, CD96, CDC14A, CDC42SE2, CDH11, CDH23, CDK4, CDK5R1, CDKN1B, CEACAM21, CENPN, CFAP97, CFB, CFD, CFH, CFLAR, CFP, CHML, CHPF, CIDEB, CIITA, CIMAP1B, CITED1, CLDN12, CLEC10A, CLEC12A, CLEC2B, CLEC2D, CLEC4A, CLEC4E, CLEC7A, CLIC2, CLIC5, CLNK, CLSTN2, CLSTN3, CLU, CMKLR1, CMPK2, CNIH3, CNPY2, COL22A1, COL25A1, COL4A4, CORO1A, CORO7, COTL1, CP, CPEB3, CPED1, CPNE7, CPVL, CR1, CR1L, CRACR2A, CRIP1, CRISPLD2, CRLF3, CRTAM, CSF1, CSF1R, CSF2RA, CSF2RB, CST3, CST7, CTBP2, CTC1, CTLA4, CTSC, CTSH, CTSS, CTSW, CTTNBP2, CUL7, CX3CR1, CXCL10, CXCL12, CXCL13, CXCL16, CXCL9, CXCR3, CXCR4, CXCR6, CXorf65, CYB5R4, CYBA, CYBB, CYFIP2, CYLD, CYP1B1, CYP2S1, CYP51A1, CYRIA, CYSLTR1, CYTH1, CYTH4, CYTIP, DAPP1, DCBLD2, DCN, DDX60, DDX60L, DEF6, DENND1C, DENND2D, DENND3, DERL3, DGKA, DGKE, DGLUCY, DHRS3, DHX33, DHX58, DIP2C, DLGAP1, DNAH14, DOCK10, DOCK11, DOCK2, DOCK8, DOK2, DOK3, DPEP2, DPP4, DPT, DPY19L3, DPYD, DRAM1, DSE, DTHD1, DTX3L, DUSP2, DUSP3, DYRK3, EAF2, EBI3, ECM2, EFEMP1, EFHD2, EFR3B, EGFL8, EGR2, EIF3B, EIF4E3, EIF4EBP1, ELF4, ELMO1, EMB, EMCN, ENAH, ENO2, ENPP4, ENTPD1, EPB41L2, EPHB2, EPSTI1, ERAP1, ERAP2, ERBB3, ERMN, ERP27, ETV7, EVI2A, EVI2B, EVL, EXO1, EYA2, F13A1, F5, FAAH2, FAM107B, FAM111A, FAM13C, FAM78A, FAM78B, FAM89A, FAS, FASLG, FASN, FBLN7, FBP1, FBXO6, FCER1A, FCER1G, FCGR1A, FCGR2A, FCGR2B, FCGR2C, FCGR3A, FCGRT, FCHO1, FCHSD2, FCN1, FCRL3, FCRL5, FERMT3, FGD1, FGD2, FGD3, FGD4, FGD6, FGF7, FGL2, FGR, FHL2, FILIP1L, FKBP5, FLI1, FLT3, FLT3LG, FLVCR2, FMNL1, FMO2, FNBP1, FOLR2, FOXD3, FOXP1, FOXP3, FOXRED2, FPR3, FRMD5, FRS2, FUCA1, FUT4, FUT7, FYB1, GAB3, GALM, GAPDH, GARNL3, GAS6, GATA3, GBP1, GBP2, GBP3, GBP4, GBP5, GCA, GCAT, GCH1, GCNT1, GDF11, GFI1, GGT5, GIMAP1, GIMAP2, GIMAP4, GIMAP5, GIMAP6, GIMAP7, GIMAP8, GJC1, GLI3, GLIPR1, GLIPR2, GLRX, GMFG, GMIP, GNLY, GPATCH4, GPHRA, GPR132, GPR141, GPR160, GPR171, GPR174, GPR18, GPR180, GPR183, GPR34, GPR65, GPR68, GPR84, GPRC5A, GPRIN3, GPSM1, GPSM3, GRAMD1B, GRAP, GRAP2, GREB1, GSDMD, GSTM5, GTF2IRD1, GUCY1A1, GZMA, GZMB, GZMH, GZMK, HAAO, HACL2, HAPLN3, HAVCR2, HCK, HCLS1, HCN3, HCST, HDAC4, HDAC7, HECA, HECW2, HEG1, HELZ2, HERC5, HERC6, HERPUD1, HES6, HFE, HGF, HLA-A, HLA-B, HLA-C, HLA-DMA, HLA-DMB, HLA-DOA, HLA-DOB, HLA-DPA1, HLA-DPB1, HLA-DQA1, HLA-DQA2, HLA-DQB1, HLA-DQB2, HLA-DRA, HLA-DRB1, HLA-DRB5, HLA-E, HLA-F, HLX, HMCN2, HOXB6, HOXC4, HPS4, HS3ST3B1, HSD11B1, HSD11B1L, HSH2D, HSPA12A, HVCN1, ICAM1, ICAM2, ICAM3, ICOS, ICOSLG, ID2, IDO1, IFI30, IFI35, IFI44, IFI44L, IFIH1, IFIT1, IFIT3, IFITM1, IFITM3, IFNAR2, IFNGR1, IGFBP7, IGFLR1, IGLL5, IGSF3, IGSF6, IGSF9B, IKBKE, IKZF1, IKZF2, IKZF3, IL10RA, IL12RB1, IL15, IL15RA, IL18, IL18BP, IL18R1, IL1R1, IL21R, IL27RA, IL2RA, IL2RB, IL2RG, IL32, IL33, IL3RA, IL4I1, IL4R, IL7, IL7R, IL9R, INMT, INPP5D, IPCEF1, IQCE, IQGAP2, IQGAP3, IRAG2, IRAK2, IRF1, IRF2, IRF5, IRF7, IRF8, ISG20, ISYNA1, ITGA4, ITGAD, ITGAL, ITGAM, ITGAX, ITGB2, ITGB7, ITK, ITM2A, ITPR1, JAK2, JAK3, JAKMIP1, JAKMIP2, JAM2, JAML, JARID2, JCAD, JPH1, KANK2, KAZN, KBTBD8, KCNA3, KCNE3, KCNJ5, KCNMA1, KCNMB1, KCNQ1, KCTD12, KCTD15, KDM5B, KIAA0408, KIAA0513, KIAA1549L, KIF21B, KIF3C, KLF2, KLHDC7B, KLHL29, KLHL6, KLRB1, KLRC4-KLRK1, KLRD1, KLRG1, KLRK1, KMO, KSR1, KYNU, L3MBTL3, LAG3, LAGE3, LAIR1, LAMA1, LAMP3, LAP3, LAPTM5, LAT, LAT2, LAX1, LBH, LCK, LCP1, LCP2, LDLRAD3, LEPR, LFNG, LGALS2, LGALS9, LGI2, LGI3, LGMN, LILRA1, LILRA2, LILRA4, LILRA6, LILRB1, LILRB2, LILRB3, LILRB4, LILRB5, LIMD2, LINGO1, LIPA, LNPEP, LOXL1, LPAR5, LPAR6, LPIN2, LPXN, LRCH2, LRP2, LRP6, LRRC25, LRRC8C, LRRK1, LRRK2, LSP1, LST1, LTA, LTAP1, LTB, LUM, LXN, LY75, LY75-CD302, LY86, LY9, LYN, LYST, LYZ, MAMDC4, MAMLD1, MAN1A1, MAN2A1, MANEA, MAP3K5, MAP4K1, MARCHF1, MARCO, MATK, MBNL1, MBP, MCC, MDH2, MEI1, MEOX1, METRN, MEX3A, MFNG, MFSD1, MGAT4A, MICALL1, MICB, MIMS2, MLKL, MLPH, MMP14, MMP17, MMP19, MMP25, MMP9, MNDA, MOB3A, MORC2, MOSPD1, MPEG1, MPP3, MR1, MS4A14, MS4A4A, MS4A4E, MS4A6A, MS4A7, MSR1, MVB12B, MVP, MX1, MX2, MXI1, MYH11, MYO10, MYO1F, MYO1G, MYO7A, MYO7B, MZB1, N4BP2L1, NAAA, NAALADL1, NABP1, NAIP, NAV1, NAV3, NCEH1, NCF1, NCF2, NCF4, NCKAP1, NCKAP1L, NCS1, NEDD4L, NEIL1, NELL2, NENF, NEXN, NFAM1, NFE2L3, NFKB2, NFKBIA, NFKBID, NHSL2, NKG7, NLRC3, NLRC4, NLRC5, NLRP1, NLRP3, NME1-NME2, NMI, NMRK1, NNMT, NOP2, NOSTRIN, NPAS2, NPHP4, NPL, NPR1, NR1H3, NR2F6, NT5DC2, NTRK2, NUGGC, NUP155, NUP210, OAS1, OAS2, OAS3, OBSL1, OGFR, OGFRL1, OGN, OLFML1, OMD, OSCAR, OSTF1, OTULINL, OXER1, P2RY10, P2RY13, P2RY14, P2RY6, P2RY8, P4HTM, PAFAH1B3, PAK4, PALD1, PAPLN, PARM1, PARP10, PARP11, PARP12, PARP14, PARP15, PARP8, PARP9, PARVG, PATL2, PAX3, PBX3, PCBP4, PCDHGC3, PCDHGC5, PCED1B, PDCD1, PDCD1LG2, PDE1A, PDE6B, PDE7A, PDGFC, PDGFRA, PELI2, PEMT, PFKFB2, PFKM, PGGHG, PHF11, PHLPP1, PID1, PIK3AP1, PIK3CD, PIK3CG, PIK3IP1, PIK3R5, PIK3R6, PILRA, PIM2, PIP5K1B, PITPNC1, PIWIL4, PKNOX2, PLA2G2D, PLA2G4C, PLA2G7, PLAAT4, PLAC8, PLAGL1, PLCB2, PLCG2, PLCH2, PLCL2, PLD4, PLEK, PLEKHA4, PLEKHG4, PLEKHO1, PLGLB1, PLK2, PLP1, PLSCR1, PLXDC1, PMS2, PODXL2, POLD2, POLR2F, POM121, POPDC2, POU2AF1, POU2F2, PPARG, PPEF1, PPFIBP1, PPM1M, PPP1R16B, PRAM1, PRDM8, PREX1, PRF1, PRKAB2, PRKCB, PRKCH, PRKCQ, PRKD2, PRKX, PROS1, PRR5L, PSAP, PSD4, PSMB10, PSMB8, PSMB9, PSME1, PSME2, PSTPIP1, PSTPIP2, PTAFR, PTGDS, PTGER2, PTGER4, PTGFRN, PTGIR, PTK2B, PTPN22, PTPN6, PTPN7, PTPRC, PTPRCAP, PTPRM, PTPRO, PTPRS, PVRIG, PYCR1, PYHIN1, QDPR, RAB20, RAB37, RAB8B, RAC2, RAC3, RAMP3, RAP1GAP, RARRES1, RASA4, RASAL3, RASGEF1B, RASGRP1, RASGRP2, RASGRP3, RASGRP4, RASSF2, RASSF4, RASSF5, RCSD1, RELB, RFFL, RFTN1, RGCC, RGL1, RGL4, RGS18, RGS3, RHOF, RHOH, RHOU, RIGI, RILPL1, RILPL2, RIMBP3, RIPK3, RNASE6, RNASET2, RND2, RNF112, RNF144A, RNF166, RNF213, ROR2, RPH3AL, RPS6KA1, RRAS, RSAD2, RSPO3, RTN1, RUNX1, RUNX2, S100A10, S100A13, S100A6, S1PR1, S1PR3, S1PR4, SAMD3, SAMD9L, SAMHD1, SAMSN1, SARDH, SASH3, SATB1, SCARF1, SCIMP, SCPEP1, SECTM1, SEL1L3, SELL, SELPLG, SEMA4A, SEMA4D, SEMA6A, SEPTIN1, SERPINA1, SERPINB9, SERPING1, SFMBT2, SH2D1A, SH2D2A, SH2D3C, SH3TC1, SHISA4, SIDT1, SIGIRR, SIGLEC1, SIGLEC10, SIGLEC14, SIGLEC7, SIGLEC8, SIGLEC9, SIPA1, SIPA1L2, SIRAL2, SIRPB1, SIRPB2, SIRPG, SKAP1, SKAP2, SLA, SLA2, SLAMF1, SLAMF6, SLAMF7, SLAMF8, SLC15A2, SLC15A3, SLC16A1, SLC17A9, SLC19A1, SLC1A3, SLC23A2, SLC25A13, SLC25A45, SLC27A2, SLC29A3, SLC2A5, SLC2A6, SLC31A2, SLC37A1, SLC37A2, SLC37A3, SLC38A1, SLC39A6, SLC40A1, SLC41A2, SLC43A2, SLC46A3, SLC4A3, SLC5A6, SLC6A8, SLC7A7, SLC8A1, SLC9A7, SLC9A9, SLCO2B1, SLFN11, SLFN12, SLFN12L, SLFN13, SLFN5, SLIT2, SLIT3, SMAP2, SMOC2, SMTN, SNAI2, SNAI3, SNCAIP, SNED1, SNX20, SOCS1, SOD2, SORT1, SOX10, SOX4, SP100, SP110, SP140, SP140L, SPARCL1, SPECC1, SPI1, SPIRE1, SPN, SPOCK2, SPTBN1, SPTBN2, SRGN, SRM, SSX2IP, ST6GALNAC4, ST8SIA4, STAB1, STAC3, STARD4, STAT1, STAT4, STK17B, STK4, STXBP2, SUCNR1, SUSD1, SUSD2, SUSD3, SVEP1, SYNGR2, SYNJ2, SYNPO2, SYTL1, SYTL3, TAGAP, TAGLN, TANC2, TAP1, TAP2, TAPBP, TAPBPL, TASL, TBC1D10C, TBC1D16, TBC1D9, TBX21, TBXAS1, TC2N, TCF4, TCF7, TCFL5, TCIRG1, TEK, TENM3, TES, TESPA1, TEX30, TFEC, TGFB1, TGFB3, TGM2, THEMIS, THEMIS2, THY1, TIFA, TIFAB, TIGIT, TIMM50, TIMP2, TIPE2, TLE4, TLR1, TLR10, TLR2, TLR3, TLR4, TLR5, TLR7, TLR8, TM6SF1, TM7SF3, TMC6, TMC8, TMCC2, TMEM106A, TMEM119, TMEM156, TMEM176A, TMEM176B, TMEM273, TMEM37, TMEM98, TMPRSS11D, TMSB4X, TMT1A, TNF, TNFAIP2, TNFAIP3, TNFAIP8, TNFRSF10A, TNFRSF1B, TNFRSF25, TNFRSF6B, TNFRSF8, TNFRSF9, TNFSF10, TNFSF12, TNFSF13, TNFSF13B, TNFSF14, TNFSF8, TNIP3, TNXB, TOX, TOX2, TPK1, TRABD2A, TRAF1, TRAF3, TRAF3IP3, TRAK2, TRANK1, TRAT1, TRERF1, TRIM14, TRIM21, TRIM22, TRIM34, TRIM45, TRIM5, TRIM63, TRIM69, TRIP13, TRPC6, TRPM2, TSC22D1, TSC22D3, TSHZ2, TSPAN18, TSPAN32, TSPAN33, TTC23L, TTC24, TTC39C, TTC7A, TTN, TUBA1A, TUBB2B, TUBB3, TWF1, TXK, TXLNB, TXNIP, TYMS, TYROBP, UBA7, UBASH3A, UBD, UBE2L6, UBE2S, UBL3, UCP2, UNC13D, UNC93B1, UPP1, USP18, USP49, UTRN, VAMP5, VAT1, VAV1, VAX2, VCAM1, VEGFC, VGF, VGLL3, VNN2, VOPP1, VSIG4, VWDE, VWF, WAS, WDFY4, WDR3, WIPF1, WIPI1, WNT10A, XAF1, XBP1, XCL2, XCR1, XPO5, XRN1, YOD1, ZAP70, ZBP1, ZBTB16, ZBTB46, ZC3H12D, ZC3HAV1, ZC3HAV1L, ZDHHC1, ZDHHC2, ZEB1, ZFP36L2, ZHX3, ZNF257, ZNF267, ZNF280A, ZNF366, ZNF426, ZNF492, ZNF626, ZNF683, ZNF697, ZNF831, ZNF90, ZNFX1
Column: jitc-2023-007567supp002.xlsx-S3_DEGs_shared-Gene_Symbol

Genes (339): A2M, ACLY, ACTN4, ADAMTS18, ADAP1, ADGRE2, ADRB3, AGT, AKT1, ANXA2, APEX1, APLN, APP, AREG, ARID3A, ARNT, ATF2, ATF3, ATF4, AVP, AXL, BAG1, BCL2L1, BDNF, BGN, BHLHE40, BMP10, BMP4, BRD2, BRD4, BSG, BTC, BTK, CALCA, CAMP, CASR, CCL5, CCN1, CCN2, CCND1, CD40, CD44, CDK5, CEBPB, CENPN, CIRBP, CNR1, CREB1, CRH, CSDE1, CSF2, CTCF, CTNNB1, CTSG, CX3CR1, CXCL12, CXCL8, CXCR4, DDX5, DGCR8, DLX1, E2F1, ECSIT, EDN1, EGF, EGFR, EGR1, EGR2, EIF2AK2, EIF2AK3, EIF2AK4, EIF4G2, ELF3, EP400, EPHA2, EPHB1, ERBB2, ERBB3, ERBB4, ERG, ESR1, ESR2, ESRRA, ETV5, EZH2, F2, F2R, F2RL1, F3, F7, FASLG, FAT1, FCER1G, FGF1, FGF10, FGF2, FGFR1, FGFR2, FN1, FOS, FOXC1, FOXM1, FOXO1, FOXO3, FSTL1, GABARAP, GABARAPL1, GABARAPL2, GAS6, GAST, GCG, GDF2, GNA12, GNA13, GNAQ, GNAS, GNRH1, GPER1, GRP, HCAR1, HGF, HIF1A, HMG20A, HMGB1, HMGB2, HRAS, HSF1, HSF2, HSPG2, ICAM1, IFIH1, IFNG, IGF1, IGF1R, IKBKB, IKBKE, IL15, IL17A, IL17F, IL17RA, IL1A, IL1R1, IL2, IL22, IL24, IL3, IL5, INS, INSR, IRS2, ITGA5, ITGB1, ITGB3, JAK2, JUN, JUNB, JUP, KAT2A, KAT5, KCNJ2, KLF4, KLF6, KMT2A, LCK, LEF1, LEP, LEPR, LIN28B, MAEL, MAOA, MAP2K1, MAP2K3, MAP2K4, MAP2K5, MAP3K1, MAP3K8, MAPK1, MAPK10, MAPK14, MAPK3, MAPK7, MAPK8, MAPK9, MDK, MECP2, MED1, MET, METTL3, MIF, MITF, MKNK1, MMP1, MMP11, MMP3, MMP9, MRTFA, MRTFB, MTA1, MTOR, MUC1, MYC, MYCN, MYOC, MYRF, NAMPT, NDRG1, NFASC, NFATC2, NFATC3, NFE2L2, NGF, NOS1, NOX4, NPM1, NR3C2, NR4A2, NR5A2, NRG1, NTF3, NTRK1, NTRK2, NUPR1, OMA1, OSM, P2RY2, PADI2, PALMD, PARP1, PAX3, PCDH11Y, PDGFB, PDGFC, PDPK1, PIK3R1, PIM1, PIN1, PKM, PLA2G2A, PLA2G4A, PLAT, PLD1, PLG, POMC, POU5F1, PPARA, PPARD, PPP1R1B, PPP2CA, PPRC1, PRKCA, PRKCB, PRKCD, PRKCE, PRL, PSME3, PTAFR, PTBP1, PTGER2, PTGS2, PTH, PTHLH, PTK2B, PTPRJ, RABL6, RAC1, RAF1, RARA, RARG, REL, RELA, RET, RETN, RETNLB, RHOA, RLN2, RPS6KA3, RPS6KA5, RPTOR, S100A8, S100A9, S100B, S1PR2, S1PR3, SCAP, SFTPD, SHH, SIGLEC8, SIX2, SLC15A4, SMAD3, SMARCA2, SMARCA4, SMARCB1, SMARCD3, SNAI2, SOX10, SOX2, SOX4, SOX9, SP1, SPHK1, SPP1, SQSTM1, SRC, SREBF1, SRSF3, ST14, STAT3, STING1, STK11, SYVN1, TAFAZZIN, TBXT, TCF4, TCF7L2, TERT, TET2, TFAP4, TFEB, TGFB1, THEM6, TIMP1, TLR4, TNC, TNF, TNFSF10, TNFSF13, TP63, TP73, TREM1, TRH, UCP1, USF1, VDR, VEGFA, VGLL3, WNT3A, YAP1, YBX1
Column: jitc-2023-007567supp002.xlsx-S4_UPMC_pathways-Upstream_Regulator

Genes (133): ACLY, AGT, AKT1, ANGPT2, APLN, BDNF, CAV1, CCN1, CCND1, CCR1, CD38, CD44, CEBPA, CHUK, CREB1, CTNNB1, CTSG, CX3CL1, CXCL8, DGCR8, DLX1, EDN1, EGF, EGFR, EGR2, EPAS1, ERBB2, ESR2, ESRRA, ETV4, FEV, FGF10, FGF2, FGF21, FGF8, FOXC2, FOXF1, FOXO1, FOXO3, GDF2, GLI2, GNAS, GPR174, GRHL2, HGF, HIF1A, HMG20A, HNF1B, HSPA9, HTT, HYAL1, ID1, IFNG, IGF1, IKBKB, IL13, IL15, IL2, IL32, IL4, IPMK, JAG1, JUN, JUNB, KAT2A, KCNJ2, KLF11, KLF6, LAMP2, LAS1L, LCN2, LEF1, LEP, LGALS1, LIN28B, LMNA, MAP2K1, MAP2K3, MAPK1, MIA, MITF, MTOR, MYC, MYCL, MYO6, MYOC, NFATC1, NFE2L2, NFKBIA, NGF, NPM1, NRG1, OSM, PIAS1, PIM1, PPARG, PPRC1, PRL, PRMT1, PTGS2, PTN, QKI, RAF1, S100A8, S100A9, SERPINE1, SLC15A4, SMAD2, SMAD3, SMARCA2, SMARCA4, SOX2, SOX4, SOX9, SP1, SPP1, SREBF1, SREBF2, STAT4, TCF7L2, TFE3, TFEB, TGFB1, TGFB2, TGFB3, TNF, TP63, TREM1, TWIST2, VCAN, XBP1, YAP1, ZEB1
Column: jitc-2023-007567supp002.xlsx-S5_NW_pathways-Upstream_Regulator

Genes (63): ALKBH1, ALKBH7, AREG, ATF3, BRD4, CASR, CCND1, CD3E, CDK2, CKAP2L, CLUH, DAP3, E2F1, E2F2, E2F3, EGFR, EP400, ERBB2, ESR1, FOXM1, GNRH1, H2AZ1, HEMK2, HGF, HNRNPAB, HOXB3, HSF1, INSR, KAT5, KAT6A, KDM1A, LAS1L, LDLR, LONP1, MALSU1, MITF, MRPL12, MRPL14, MUC1, MYBL2, MYC, MYOD1, NSUN3, PCLAF, PLAG1, PPARGC1B, PROX1, PTGER2, RABGEF1, RABL6, SOX10, SOX2, SP1, SREBF1, STK11, TBX2, TFE3, TFEB, TNFRSF9, TP73, TWNK, UCP1, ZNF507
Column: jitc-2023-007567supp002.xlsx-S6_MIA_pathways-Upstream_Regulator

Genes (98): APOD, B2M, BTG1, C19orf12, C1S, C2, CAST, CCDC80, CD74, CD82, CEP72, CIMAP1B, CLEC2B, CRTAC1, CST3, CTSF, CTSK, CTSL, CTSS, CYP27A1, DAPL1, DHX58, DMKN, DPP7, EIF4A2, EPSTI1, GAPDHS, GBP1, GLUL, GPRC5B, GRINA, GSDMD, IFI16, IFI27, IFI27L2, IFI35, IFI44L, IFI6, IFIT3, IFITM1, IFITM3, IGFBP4, IRF4, ISG20, KRT10, LAP3, LGALS3BP, LGMN, LONP2, LY6E, LYPLAL1, MAL, MAX, MGMT, MOK, MT1E, MT1X, MT2A, MX1, MX2, NAPA, NBL1, NENF, NFKBIA, NNMT, NREP, NRN1, OAS1, OAS2, PABPC1, PARP10, PLSCR1, PPM1K, PSMB10, PSMB8, PSMB9, PSME1, PSME2, PYGL, RBCK1, RPL27A, RTP4, SERPING1, SGCD, SMOX, SNAI2, SNX10, SPON2, STAT1, STAT2, TAP1, TAPBP, TENT5A, TFF3, TXNIP, UBE2L6, USP18, XAF1
Column: jitc-2023-007567supp002.xlsx-S7_AMscRNAseq_108genes-Gene_Symbol

Paper: PMC10603348
